Paper: PMC5065579
Gene lists read by software from the paper's tables and supplementary files (Rummagene). Names were converted to human gene symbols, whatever the organism studied; row order is not kept.

Column: 204_2015_1623_MOESM2_ESM.xlsx-K_means_clusters-Unnamed_1
Caption: Supplementary material 2 (XLSX 185 kb)
Genes (289): ABHD15, NTN1, PLAT, L3MBTL3, CXXC4, ECPAS, OGA, GPR37, RAB15, TLE4, GLS, KLLN, DYNLT2, DSC3, BIK, SYT17, GLS2, GPC3, STK38L, H3C10, ABTB3, SDC1, UBE3B, KLHL4, AGBL5, PIGL, STAT1, POLR2A, ELK3, LMO4, BLCAP, CA2, OAZ3, PAQR6, ACTN1, PYGL, RAD51C, ATP6V0A2, POGLUT2, PRPS2, GPR161, CXCL14, DACT1, HCN1, LMO7, SAC3D1, ELL2, PLSCR1, TYMS, KRT19, APAF1, MGARP, OSBPL3, XPNPEP3, TENT5C, PPP1R21, PIGT, RNF8, HSPA4, GFOD1, ELAVL1, ADAMTS8, PIGF, ADGRA2, FGFR2, MYO1D, PPM1E, SLC16A6, ADK, SCD5, ZNF596, POMZP3, BOD1L1, MAGI2, FOS, LRP10, PCNA, POLR2L, SYCE1L, CR2, NATD1, AMMECR1, ZBED11, PTCH1, HAS2, TAP1, TM7SF3, GNL1, RPRD1B, GAL, TRIM36, LRRFIP2, BBS4, SCG5, SNAP25, ADGRD1, MMP2, AMOTL1, ISL1, XKR6, C5orf46, SERPINB9, LYPD1, RERG, RWDD2A, PDE4A, NAV3, FERMT1, DSEL, HAND1, CEP85L, VMP1, RGCC, SLC4A11, GATM, S100A10, ADA, EID2B, CTSV, SNCAIP, SPRY1, TMEM176B, TPP2, IFI16, GPC4, AMN1, MECOM, DAB2, NAP1L1, COL4A6, PROSER2, LMNB1, SHISA2, FJX1, COL11A1, CPT2, HS6ST2, B3GNT7, HMCES, TXNL1, LOXL4, ASXL1, LYRM9, ATOX1, H1-0, SLC16A14, UBASH3B, DACH1, UNK, CRABP2, NOL4L, UBR5, MTURN, HCFC1R1, ITGB6, ZNF763, OTOGL, CYP46A1, TRPC4, USP18, SESTD1, LRP4, LOC728392, FAM120C, PTPRZ1, CYFIP2, PXK, LYRM1, CNFN, BBS7, H1-2, ADGRG6, SORD, CRTAC1, STK26, SOX5, STOX2, ADAMTS17, FREM1, GPR85, CARNS1, CSRP1, CASP3, FAM184A, MYLK, LAMA1, TPK1, ZMAT1, H2AJ, ZCCHC12, EPB41L4B, UACA, BTBD19, CCDC80, H2AC17, MAB21L2, REPS2, MYLIP, AKAP12, LIX1, PELI1, ELL3, PMS1, ADAMTSL1, RTL5, MIMS2, SSPN, CCDC28A, DIXDC1, TSPAN2, DDX5, MICAL2, NOG, RGS17, F8, FABP5, H2AC15, KCTD12, NPY1R, INTS6L, CCDC90B, GNG11, RHOBTB1, GPR143, INO80C, OLFML3, ZNF117, TBX2, SBF1, MYO5B, SLC8A3, RBP7, KIF5C, TYSND1, RNPEP, H2AC25, HSD17B1, SRGAP2, MACROH2A1, TEX30, PTCHD1, GNAI1, GFRA3, ENC1, SERINC5, TET1, DHRS2, NQO1, ETNPPL, TDRP, PLXNC1, MDK, RBM45, LRRC8B, CTBS, EPHA3, GPRASP1, PKDCC, STAC, CCDC3, FAM107B, MEST, COL27A1, GAS1, KLHL12, SORCS1, SLC4A8, RASGRP1, RBP1, SLF2, LIFR, ARHGAP28, TMEFF2, TMT1A, ZNF706, PLEKHA6, MOXD1, EXOC6B, WDFY3, RGS5, SIDT2, SERPINB1, RGMA, CLU, DEPDC7, HABP4, LAYN, ADGRB2, ICAM4

Column: 204_2015_1623_MOESM2_ESM.xlsx-K_means_clusters-Unnamed_4
Caption: Supplementary material 2 (XLSX 185 kb)
Genes (61): VAT1L, HSPA6, FST, BHLHE41, GDF15, HERPUD1, LURAP1L, SLC7A5, CLSTN2, COL4A4, SEC11C, DNAJC3, HSPA5, TMEM268, RAI2, BICD1, CHST11, PDIA4, CEMIP, DDIT3, PLPP5, PDK4, SLC3A2, DOK5, TRDN, SPCS3, DNAJB11, NEBL, SLC44A5, MELTF, ITGA6, CDK2AP2, SPRED2, AMIGO2, DNAJB9, ALDH1A3, SYNPR, GFPT1, NDNF, RAB39B, NRXN3, EFHD1, HS3ST3A1, HSPA13, IFRD1, CACNA1B, CXXC4, SH3BP5, HYOU1, SEC24D, CAMK1D, AR, ATP2A2, AQP10, FIBIN, PHLDA1, SLC6A6, EFEMP1, RCAN1, MTFR1, MYOT

Column: 204_2015_1623_MOESM2_ESM.xlsx-K_means_clusters-Unnamed_7
Caption: Supplementary material 2 (XLSX 185 kb)
Genes (438): SDK1, NPPB, VCAM1, SPEG, HHATL, DES, CDCA7L, TXNIP, P2RY14, DCTPP1, PFKM, FABP3, COL13A1, SLC67A1, YEATS4, STAT6, INSR, ZCCHC24, PLEKHA2, PTGFRN, FAM13A, SIGIRR, MB, RYR2, FAM114A1, LDAF1, ADRB1, TUBB2A, REEP6, RHOQ, CKLF, EPM2A, E2F8, SYNDIG1, COX6A2, RRAGD, ARRB1, POLA1, TNNI3, TFRC, DOK6, HLA-DPB1, OPLAH, INTS7, CASQ2, MBD4, OSBP2, SGCA, CPS1, ZNF850, INTU, PITPNM3, CCDC69, AGL, XIRP2, CACHD1, FGF1, ADGRL4, NLGN1, NAT1, MT1HL1, EMP2, PPP1R16A, PLP2, SYNPO2, GALNT16, GM2A, MCAM, CXXC5, GEMIN2, SOCS2, KCNJ3, HDAC9, TUBE1, SGCG, ERBB4, GPX8, NMRK2, APOBEC3B, NREP, PARP2, TUBB, HMGB1, CISD3, CD36, CEP112, LSM5, ECHDC2, DBP, NOL3, TCAP, ABCA8, EFEMP2, SLC25A43, ROGDI, KCNK3, SH3BGR, BCL11A, PGAM2, SCLT1, GPI, STAU2, GPX7, CDK4, LDLRAD4, ABCC6, FBXL22, JDP2, AQP1, ENPP5, SPMIP6, RABGAP1L, GSE1, ST3GAL4, ZNF382, RPL22L1, ERC2, RADX, SH3BP2, FGF12, TGFBR3, IFI27L2, LRRC2, TNNT1, HSF1, HRC, PER3, SEMA3C, CTNNA3, JAK2, COL9A1, PTER, HIP1, CKM, NUDCD2, ACTA1, ABCC9, NPR3, GJA5, IGFBP5, IRX4, BTN3A2, RCAN2, FRMD5, CKAP2, SCN2B, HJV, ARAP3, CKMT2, SULT1E1, TNS1, HILPDA, PGP, ALMS1, P2RX1, SMYD1, TMEM40, ENDOG, LIMS2, FXYD1, RANBP17, NOP53, SMC2, GCK, MIPOL1, C17orf75, NDE1, PDE4D, TUBB4B, SLC1A1, SCN5A, CNN1, PAICS, MT1X, DOK7, SNX24, ATP1A2, PSME1, LIN9, SLC5A1, TMEM74, MLF1, AGT, DPYSL2, LEFTY2, KCNN2, PSPH, POPDC3, SEC14L5, EDA, ZFP36L1, ROBO2, SLC35D3, MPHOSPH9, BBOF1, CCSER2, SULT1A1, NUCB2, MACROD2, EFHC2, PPFIA4, IFIT1, PRXL2B, C12orf57, NAPRT, PDE1C, TMTC2, CORIN, SLCO3A1, FAM124A, MSH2, CUX2, PRDM16, TMEM14A, KCNIP4, NUDT16, HOPX, EXOSC8, OBSCN, NRTN, TUBA1A, MYCN, SCG2, OLFML2A, AFF3, INF2, ART3, G2E3, FRAS1, KCNH2, TSPAN32, SLC44A1, PYGM, LDB3, SORL1, FAM133A, PIEZO1, DRC8, SYNGR1, COL11A2, CCNB1IP1, CHCHD6, SELENOM, TIPIN, JAZF1, FSD2, KLHL42, SYT13, CYBRD1, CADPS, B3GALT2, TMEM220, MSS51, RAC3, SLC8A1, TXLNB, KIF22, NR3C2, SLC25A12, FITM1, RCOR2, SHD, PDZD2, ADSS1, NBN, S100A16, HNRNPU, ALDOC, SMIM5, PRRX1, ACOT7, SERP1, QKI, SPTBN1, IGFBP2, TMEM185B, WWOX, ZNF608, PLPP7, ENO3, EXOSC6, NFIB, LGALS3BP, RRAD, PNMA2, GPR22, MYOM1, C11orf21, NPAS2, TUBA1C, BEND5, SUSD5, SKA2, ACOX2, ANK2, STK39, NDRG2, LSM3, ADAMTS9, RNF207, ZBTB42, MAP3K5, PGR, GSTM3, MLIP, FHL2, PXYLP1, PKIB, HIF3A, PACSIN1, MYL2, MYL3, S100A4, TPRKB, DAND5, LPL, FAR1, FNDC5, PLXNA4, BCAP29, NME3, CACNA2D2, SLC27A6, DIRAS2, BOLA3, TMEM182, GPR157, SNX10, APOL2, COL16A1, NFIC, NME4, PDE7A, DLC1, SPHKAP, DLAT, HAUS6, GALNT18, EDNRA, CRIP1, TGFB1I1, THEM4, ARHGAP23, CEP295, RNF6, XPO4, NCAM1, SLC25A4, AAMDC, CHEK2, GPC6, KLF9, IL11RA, PDE4DIP, CEP70, RIMKLA, LGALS1, ANKRD9, EFNA2, C4orf46, KLHL9, SELENOP, ANO4, GNG7, ASS1, MT1F, RASGRP2, CCDC34, LMOD2, EMP3, SYT7, PON2, COL8A1, EEF1A2, CASQ1, ADGRL3, PLCXD3, SAMD4A, LRRC49, CRIP2, WNT5A, COL21A1, IL1R1, QDPR, DACT3, SNRNP25, DIPK1B, CEP192, MYL10, NNT, PLD1, MYH7, MYOM2, PAPPA, TIFA, ASPH, LMOD3, FIGN, MAN1C1, PGAP2, BRINP3, MYPN, PLCE1, TSPO, SLF1, CXCL12, CSPG5, KCNQ1, FAH, CTDSPL, RAB30, GJA1, PKIG, SFRP1, ABHD2, KALRN, ASPN, SLC4A4, AIG1, SEMA6D, RAP1GAP2, PPP1R3A, LRRC39, HRK, HOXC6, PHIP, CDIN1, ULK4, CISH, SRL, NRAP, AFAP1L1, TTYH2, TMEM139, CCDC28B, FBXO40, HSPB7, MPP1

Column: 204_2015_1623_MOESM2_ESM.xlsx-K_means_clusters-Unnamed_10
Caption: Supplementary material 2 (XLSX 185 kb)
Genes (342): NRIP3, LSR, MAP2, BTG2, AP1S1, HERC5, SPRY2, ANXA4, MICAL2, C21orf91, SLC26A2, MMAA, AVPR1A, AKAP12, PCDH8, TPM1, BEX2, S100A13, XPR1, PHLDA3, MDM2, EPHA2, SCN4B, RDH10, ATF3, GAD1, ARMC9, COLEC12, ID4, HES6, CLDN1, NRG1, TTC39C, MAFB, RPS19, C1orf105, FDXR, CREG1, GDNF, TP53I3, KLHL29, PSTPIP2, RAP2B, GPR87, FLNB, ELOVL7, CITED1, LRPAP1, LEF1, PHLDA2, PCDH9, PLXNB2, CDIP1, FUCA1, MYO1B, TMEM47, AGBL5, GSDME, DKK1, SERPINE2, NR0B1, TGIF1, DRAM1, PLK3, ANKRD55, TSPAN11, KCNJ2, TLE1, ABRA, SLC30A9, H2BC5, F11R, FAM43A, KIF3B, RGS2, MDN1, CEMIP2, FAM91A1, MYO6, CCDC141, STK17A, TSGA10, TRUB1, CRTAC1, PLK2, CD55, DNER, EGFR, ENTPD7, RETSAT, TP53INP1, PTBP3, ENDOD1, PTP4A1, FGFR2, CSGALNACT1, OSBPL3, MFGE8, APLP1, TRAF4, TIGAR, EDEM1, ITGA1, ABHD5, NOVA1, ITPR1, KITLG, GCH1, TMX4, TMEM68, MAF, TMEM87B, PHPT1, SAT1, TMEM158, MAN2C1, ASCC3, PRAG1, NOPCHAP1, MYO5B, TAPT1, FLNA, LACC1, HES1, DNAI3, CLCN5, ISYNA1, IGFBPL1, DHRS3, H2AC14, RNF144B, CD24, ZNF423, PAIP1, MYL7, BMP2K, ESYT2, ID1, EI24, FAM13C, PPM1H, CTSB, PAPSS2, CHODL, ISCU, MORC4, GALNT5, PODXL, BICD1, PRKX, KIT, ELOVL4, TFPI2, RRM2B, LONRF3, HERC4, BTBD10, NUDT5, ITGA2, H2BC21, OXR1, IQGAP1, SECISBP2, TAF3, ID2, A2M, FBXW7, GSTP1, DCP1B, PROCR, SOX9, SULF2, SYNM, MCOLN3, TSLIG3C, TNFRSF10C, DENND4C, DUSP6, DCLK1, MYLIP, MSX2, TNFRSF10A, PPM1D, PELO, UPP1, PDLIM3, KRR1, XPC, RASL11B, VDR, FZD7, ZNF79, SESN1, ATP2B1, CCN2, NQO1, GRIA1, FKBP1B, FBXO22, RAPGEF5, ZNF561, ETV5, FNDC3B, BTG1, PGM3, MFAP3L, SHC4, PTGER4, SLC22A17, ASXL3, SRSF8, ZNF37A, H2BC9, PPP2R2C, IFT20, ERLEC1, BAX, HRAS, SPRY4, ARL4C, TMEM87A, KLF4, ZMAT3, IRS2, NRCAM, AEN, SESN2, KLF5, ANK1, ZFYVE16, BLOC1S2, REV3L, TRIAP1, SEL1L3, RNF19B, P3H2, TNFRSF10D, BCL6, POLH, DNAJA4, GNAS, SERPINI1, CDKN1A, MYO1E, TNFRSF21, MICALL1, KIF5C, GPNMB, PMAIP1, H2BC12, SPATA18, MYO10, VOPP1, ERO1B, ST6GALNAC2, ITM2A, PCSK5, SYN2, NEFL, STING1, TXNRD1, GLS2, ATP13A1, BACE1, PHLDA1, TPBG, CD109, SH3GL2, NABP1, XRCC4, GPX1, C11orf96, CMBL, THBS4, FBXO32, JAG1, FEZ1, THBD, MMP1, MASP1, KCTD1, TNFRSF10B, LIMK2, ACE2, PAQR9, MAL2, SLC30A1, RPS6KA2, RNF182, PIP4K2A, MARVELD2, ABCA5, CPE, SYNE1, DGKI, CDH8, AQP3, RPS27L, BTG3, NADSYN1, SGK1, HSPA4L, PROM1, QPCT, MELTF, CCDC90B, ASXL1, SGIP1, GLS, H2AC6, DUSP4, DPYSL4, UCHL1, CDKN2B, TRIM22, RFTN1, LGMN, FAS, TNFRSF11B, EAF1, COBLL1, YBX3, PEX39, ASTN2, GADD45A, CCDC148, DDB2, PCDH20, INPP1, ENSA, INA, BDNF, GABRB2, ANKRD18A, PRSS23, ADAMTS17, SRGAP2B, DYNLT3, LIF, THBS1, IKBIP, TM7SF3

Column: 204_2015_1623_MOESM2_ESM.xlsx-K_means_clusters-Unnamed_13
Caption: Supplementary material 2 (XLSX 185 kb)
Genes (106): SQLE, CBX5, YARS1, GPT2, TMEM45A, AKAP13, IFI30, ENO1, EPRS1, INSIG1, TPM4, FUOM, ITGA4, TM4SF1, KDELR3, SYNGR3, LUM, COL15A1, ASNS, INHBA, AHNAK2, TPD52, DHCR24, FADS2, UCP2, ERO1A, RAB33A, BNIP3, STC1, BCAT1, DDR2, TPM1, ADD2, MYL6B, CMYA5, TPR, UAP1L1, VEGFA, RBM3, LDLR, PAPPA, RORA, LPL, SHMT2, GM2A, ATP1B4, WNK1, PSAT1, SLC7A1, RBM39, NUPR1, VEGFC, ARG2, IGFBP3, LRRC17, LOXL1, NPR3, RPS19, COL1A1, PHGDH, KISS1R, CCND2, EIF4B, SLC25A6, SLC16A7, LSS, FAM114A1, C7, NFATC1, GLUL, LARP6, WARS1, FBN1, CLIC1, ELOVL6, INHBE, BHLHE40, DPYSL3, SLC8A1, INPP4B, SLC16A3, MYC, EIF4EBP1, TENM2, RHOF, KCNJ4, PTX3, FGF11, CCL2, DDIT4, TRIB3, ERBB4, SULF1, HAPLN1, PLAUR, ACAT2, RGS4, HMGCS1, SLC2A3, SLC2A10, PLEKHA2, PCK2, CEBPG, COL1A2, DHCR7, ENO2

Column: 204_2015_1623_MOESM2_ESM.xlsx-K_means_clusters-Unnamed_16
Caption: Supplementary material 2 (XLSX 185 kb)
Genes (272): CEP55, WDR54, ERBB3, H2AX, TRH, RDX, ESPL1, CENPM, DEPDC1, TNFRSF19, DUT, POLQ, CDC7, MKI67, PIK3R1, GTSE1, RFC5, NEIL3, SHCBP1, SASS6, CAVIN4, FIGNL1, BLM, KNL1, TRIP13, CENPN, ADAMTS6, NEK2, TNMD, KIF2C, C5orf34, TTK, HELLS, DNA2, MCM5, TMEM178A, ADD2, MELK, EXO1, FGF18, BUB1B, PCLAF, LAMB1, KIF11, CENPH, LRR1, ITGB8, DLGAP5, POLE2, EFNB3, NAALAD2, AVIL, NXPH2, CEP152, NCAPG2, CDC20, CDC6, GAS2L3, ITGA8, RRM1, ZNF367, CENPF, PRIM1, ENOSF1, DCK, MIS18A, MYBL1, PSMC3IP, SMC4, SGO2, CCNE2, STIL, C12orf75, CKS1B, BRIP1, RPA3, AURKB, NDC80, BARD1, DRD1, KLHL13, TNNI1, PRR11, PBK, TPX2, ITGB3BP, MGP, EZH2, CENPK, ANLN, PRIMA1, UBE2T, CENPA, CENPW, KIF4A, TPI1, PAQR8, POSTN, PHLDB2, SUV39H2, DTL, C18orf54, KIFC1, PRC1, CCNA2, CDCA3, VRK1, GGH, STMN1, CDC25A, RAD51, KNSTRN, CCNB2, PTTG1, TCEA3, CENPL, RESF1, BORA, NCAPG, NUF2, SPC25, CDCA8, ASPM, STMN2, MCM6, GPM6B, FXYD6, EFCAB11, NASP, KPNA2, CDON, ORC6, MFAP4, CDC45, DHFR, PDK1, GMNN, ZWINT, RRM2, ERAP2, GNG2, CDCA5, KIF20A, PLK4, TSPAN5, FANCI, PEG10, PSRC1, UHRF1, LMO2, KIF23, CDCA2, POLA2, NCAPH, OIP5, KLF12, AURKA, UBE2C, MT2A, BRCA1, RAD51AP1, SPC24, NEMP1, LDHA, HMGB2, RFC2, MCM2, MCM4, SPIN4, PDGFD, IL17RD, GINS1, SPA17, MCM3, CACNA1G, RPL39L, SACK1D, KIF14, POLE, CDKN2C, MZT1, SKA3, WT1, DSCC1, KIF15, MGAT4C, KNTC1, CDK2, BUB1, CENPE, NUDT1, SPAG5, CA14, PLCG2, CDKN3, FREM2, FEN1, CCDC14, KIF18B, PPP2R3A, CIP2A, MND1, ATAD2, CHEK1, MCM7, F3, TRIM59, MCM10, ECT2, FAM111B, CCNB1, GINS2, KLHL41, TIMELESS, HMMR, FBXO5, MIS18BP1, FGF7, PHF19, RFC3, RMI2, CDC25C, RNASEH2A, BIRC5, ZC3HAV1L, PIMREG, PRTFDC1, MAD2L1, CDCA7, CDK1, MT3, PLCXD1, COL3A1, NRN1, CHAF1A, GPSM2, IQGAP3, DBF4, TK1, PXMP2, PCDH18, FANCD2, KIF20B, LXN, TOP2A, CENPU, HJURP, G2E3, CDT1, RFC4, CKAP2L, TCF19, ZWILCH, CDC25B, DSN1, SUCNR1, CPAP, RACGAP1, DDIAS, SPDL1, KIF18A, TAFA2, GINS3, FOXM1, UBE2S, PPP1R1A, PHACTR1, CKS2, MIB1, HEY2, NUSAP1, DMD
